Gene lists read by software from the paper's tables and supplementary files (Rummagene). Names were converted to human gene symbols, whatever the organism studied; row order is not kept.

Genes (7): KRT9, KRT10, KRT3, KRT5, KRT4, KRT1, KRT7
Column: 41599_2023_Article_1737.nxml--Key_informant
Caption: Table **1**  List of key informants involved in in-depth interviews in different sessions (n = 12)K1K2K3K4K5K6K7K8K9K10K11K12

Paper: PMC10169100
